Paper: PMC9334849 (part 1 of 6)
Source: Rummagene, which extracts columns of genes from supplementary tables. Genes are given as human symbols even where the study used another organism, and not in the table's order.

Column: Table_8.xlsx-Sheet1-subcutaneous_fat
Caption: the genes of different modules from subcutaneous and abdominal adipose tissues are shown in **Supplementary Table S8**  modules gene lists in abdominal fat and subcutaneous fat by WGCNA  Click here for additional data file
Genes (50): LRRC31, KCNC3, ICOS, E2F1, GRTP1, RHOH, CD28, CHGA, HTR1B, LDLRAD1, CD38, PSEN2, CD8A, MOSMO, TNFRSF9, DBF4, GFI1, SATB1, GATA3, RAB39B, DOK5, LEF1, CD3D, CD5, SMKR1, POLG2, CHST1, HMGB2, PASK, LIG4, ICE2, STAT4, ITM2C, LPAR5, PLAGL1, STMN1, IMPA1, ANKRD6, TNFRSF18, ST8SIA1, MYB, ARPP21, CCL19, CXCR4, TARP, CD3E, ARNT2, TRAF5, DIPK1A, CD40LG

Column: Table_8.xlsx-Sheet1-Unnamed_1
Genes (756): TEX2, SRA1, FBN1, FOLH1, COL6A2, LUZP2, PLIN4, STK39, JADE2, HEMK2, GLT8D1, PI15, FAM114A1, DLK1, C3orf70, IL17D, NRN1, AKT1, MADD, ITPA, ST14, DNM3, ITSN1, S1PR3, ALDH1A2, CLXN, PREP, ALCAM, ENTPD3, KLF8, DISP3, CALM2, MBOAT1, RAMP3, MCL1, SGCG, ARL14, IL2RA, GIN1, TM4SF19, RHOBTB2, GNG12, PER3, AKTIP, GRIK1, TMEM258, TMEM116, SELENOM, PDE12, UBE2W, BTBD8, CEP57L1, RNF2, ANKRD26, RASL11A, FBXL3, FABP6, GALNT11, MEGF9, BNIP1, RPTOR, SVEP1, ARL4C, KLF11, SDF2, DYNLL1, TMPPE, ACP6, MDFI, TMEM144, VPS50, YWHAQ, POP5, PRKCE, PYCR1, TNIP2, RABGAP1L, CBFA2T2, TGFBI, USF3, RCBTB2, SEC23A, CYLD, CLIC3, PRSS35, UPP2, WDR86, ADTRP, DHRS3, GRK3, FGD6, SEMA6D, ARL1, FA2H, ASB6, ENOX1, CLEC3A, NEURL1B, ELMOD2, PLXNA4, SELENOS, PPP1R9B, TMCO4, ZNF821, SOX8, ZNRF2, KLHL17, TMEM68, PLEKHB2, SNTB1, RALA, VPS26B, SERPINF1, BCL7A, RNPC3, GLB1L, PRICKLE2, HAS2, XIAP, FAM43B, TTLL12, CCDC92, AK2, CABLES1, UACA, DAD1, SLC38A2, CLINT1, BTG1, KHDRBS2, SLC16A7, EED, CABLES2, CXCL14, ARVCF, CDC37, PRIMA1, FUCA2, PAN3, BMP2, MPST, OGA, EI24, AGT, R3HCC1, SEMA3C, MYCL, IL15, ENKD1, TMEM164, PRDM5, SYNPO, HEATR3, LMOD1, FKBP9, USP44, SKI, MYOC, DDHD1, CCNG2, ADCK1, CDC42BPA, YBEY, RSU1, NTHL1, SQSTM1, NLRC5, USPL1, CYP2U1, NME5, SCN3B, P2RX2, PON2, SYT11, CFL2, H3-3B, WAS, PNPLA3, MATN2, RABIF, FBXO48, CHST8, FOSL2, CRELD1, CMTR2, STRIP2, LHX8, ZBTB47, SH3BGRL2, AXIN2, TXLNG, NAB2, HELQ, CHRDL2, PDCD10, SYPL2, TMEM263, LRMDA, GPX7, DIPK1C, HSP90AB1, SNAP47, CSMD1, SH2D4B, ALPK1, TTL, GSDME, ALDH1L2, SERP1, KIF6, ADAMTS2, HOXC6, PFKL, UCHL3, TP53INP1, PRSS23, LMAN1, SORL1, SCD5, FAN1, SOCS2, GPD2, PRKAR2B, PSD2, OSTC, ST8SIA2, CPZ, TGFBR3, MAPDA, MIOX, TMEM117, CCT5, CYTIP, FKBP6, CYP17A1, FGFRL1, SLC41A1, IRS4, NECAB1, TTC14, VSNL1, VGLL4, HOXB6, RAB11FIP1, EIF4E3, CYSLTR1, PDSS1, ANGPTL5, CACNG2, GALNT10, LRRC20, RNF19B, RGS9, DEAF1, CPM, MEF2C, FBXO5, ANTXR1, ANKRD9, TMEM220, HOXA3, GLA, TMPRSS9, CSRP3, SLC6A2, SCNN1G, EIF4A2, CHST12, ARRDC3, CDH13, TMEM255A, GPC4, EPB41L3, AADAC, CCDC80, S100A10, AADAT, PTGFR, PI4KA, VAT1, SERPINH1, YWHAH, CCBE1, SLC35B3, SLC9A8, NTRK2, MAFF, EMB, DCN, PEX11G, PTAFR, TTC8, POGLUT3, LGALS2, TSSC4, HMGCL, UBTD2, HIF3A, FTH1, SGMS1, TFPI2, KCNT2, TSKU, SEMA4G, SFXN1, MCF2L, MMP23B, RASGEF1A, TNNC1, RANBP9, FERMT2, PRUNE1, SLC16A12, PDIA4, NID1, CPN1, BCL2L11, ARFGAP3, CNTF, CD9, LMO1, GHRL, SYTL2, ADGRG6, TNFRSF19, CCNY, AIRIM, COLEC11, BTBD19, ZDHHC2, KIAA1143, PTPN7, FBN2, MND1, GNPNAT1, CNTNAP1, POPDC2, RSPO4, SCN2B, GART, CDR2, UBN2, PCMT1, GPR162, VPS13D, INA, CLIP4, TPCN2, CHSY1, TMED10, MT-ND2, SLC25A36, DMC1, SMOC2, DERL3, ITIH5, VEGFA, PCOLCE, MXRA8, SH2D4A, RAB11A, HIPK3, ASB5, CDC123, AK3, BAHCC1, PAPSS2, TP53INP2, SNX18, COL20A1, ZFYVE26, CREBRF, GALNT15, ITIH2, KDM1B, SEPTIN9, STARD8, PDCD7, PHTF2, ATXN10, ZCCHC8, SRBD1, PSMD9, EHBP1, CRAT, TLR5, MARF1, LCAT, EMP2, FOS, MT-ATP8, NPAS2, MT-ATP6, DPP7, PCDH18, VSTM2B, REEP5, POU6F1, TXNDC5, DMTF1, DAP, ASB13, SEMA3D, MTUS1, NCS1, TPPP3, MYOD1, DHRS9, CYB5D2, PGM5, RSRP1, NICOL1, RALB, EXOSC8, PAM, B3GALT2, SERTAD4, KCNJ4, UBAP1, OPN3, SLN, HOXC8, HOOK2, PCSK6, MAP2K4, LGALS1, TESK1, HEXD, CAVIN2, MAPK8IP3, GTF2IRD1, GDA, SHMT1, ANKRD10, VIM, PLA2G10, RAB34, RASA2, QDPR, HAVCR1, ADAMTS6, NAXE, IGF2R, QPCTL, METTL21C, NCKAP1, YIPF5, SLC40A1, L2HGDH, DNAJB13, RFTN1, HEPH, TNFSF10, OLFML3, TYSND1, CXXC5, ANKS3, GPX3, TGM2, CALU, ARRDC2, COL9A1, MRPS28, ZNF507, TFCP2L1, VWA1, CASS4, GNB3, ROR1, FLVCR2, SAR1A, SDF2L1, NR1D1, EDNRA, GCDH, ASH1L, INHBB, UBXN2A, ID4, CAST, WNT1, ITGB1, RHOA, KDM3A, SLC39A9, SLC22A16, EVL, MFAP2, DAPL1, MRPL18, UQCRC2, SLC7A11, ITSN2, XPC, EIF2S1, AFF1, BLTP1, SRGAP3, SULF1, HNRNPA1, PMP22, MMP1, KIAA0930, GALNT17, ZNF804A, KLF6, RPS6KL1, LPGAT1, PARP1, G6PC1, ORC4, PLLP, PARP8, EPB41L4A, LOXL1, HES1, SLC2A1, C1QTNF12, S100A11, GTF3C4, OAF, IGFBP2, BBIP1, F2RL1, GPD1, PM20D1, PAQR3, RNF208, HBM, CDH17, NMRK1, RAB31, PRDM8, DUSP8, MEGF11, UCKL1, OTUD6B, DPH6, LSAMP, TSHZ2, ZNF395, MYOZ3, MYL6, OPHN1, RRS1, JUN, DOC2B, MXRA7, ENGASE, KLHDC1, SNAP91, OPTC, TRDMT1, HMCES, HAO2, FNDC4, PSMD14, GPR146, UGP2, CALCR, SLC26A5, TPPP, SMOC1, SMURF2, DUSP5, SLC6A6, VPS26C, NFATC1, GCAT, GSAP, CCN1, C1QTNF6, GAB3, LAMA3, EEIG1, RARB, HBEGF, FKBP10, RIPPLY3, CTSK, YWHAB, KLHL25, NPC1, AUP1, SLC15A2, GORAB, TMBIM6, STK38L, PAPLN, NEK6, VSIG10, OBI1, C8G, HOXA9, GDAP1L1, MATCAP1, CASZ1, NOVA1, ALDH3A2, CREB3L1, CLK1, ALG12, PRKAR1A, SHISA9, IKBIP, SMTNL2, GTF3C3, DPT, SEC31B, SEC61G, PDHA1, RNF103, EIF2S2, DAO, AKAP12, ALKAL2, DENND4C, DENND6B, EPHX4, TCP11L2, OLFML1, TPI1, NGEF, CSGALNACT2, RNF145, KCNC2, DKK3, OPRL1, SNUPN, PPM1E, PAK1, CDADC1, STXBP4, PNPO, TC2N, PRKCZ, MAPKAPK3, REEP6, ECM2, RGS9BP, SEMA4D, COPE, PRELID1, FNDC5, KERA, P2RX6, C2orf76, EIF4EBP2, DCLK1, ISOC2, FAM43A, SLC39A13, ANKS1B, ST6GALNAC3, PLEKHF2, ZNF277, POLE4, CBFB, HSPB1, DCX, PCMTD1, EDA2R, YPEL1, BLCAP, TMEM100, F10, TOPBP1, RTKN, POLR2H, PTGES3, ABHD14B, IRAK2, ANKRD39, ACOT9, FMN1, RHPN1, KIZ, C11orf87, EHD3, INTS6, CGNL1, MAPK14, C7, CLK4, LDLRAP1, POR, RUNDC3B, ARAP2, SNX29, XBP1, HTRA2, PFDN1, CITED2, ST8SIA5, RNF122, FKBP14, ELP6, MANF, NFIB, SBK2, TTF1, BMAL2, NT5C3A, IL33R, NRBP2, ATG2B, SAMD11, AASDH, EIF1, HESX1, MYO1E, SLC39A6, SC5D, FITM2, CHIC2, NHP2, SMURF1, DENND11, CRYBB3, ADGRB1, NENF, WWC2, STAU1, DDAH1, MRPL54, REM1, DDX17, CDH20, ASPG, LYSMD4, FJX1, NCOA7, PPP1R10, ZC3H12C, KCNN1, ESR1, PREX2, ENTPD2, HHAT, SLC2A10, FBXO32, NINJ2, SLC66A3, LGALS8, TMEM119, CRELD2, TPMT, PLAC9, KCNRG, ULK1, CD83, SH3BGRL, TMEM158, WIPF3, LAP3, KATNBL1

Column: Table_8.xlsx-Sheet1-Unnamed_2
Genes (653): PEPD, MGA, SOX9, ZMAT4, MYO5A, C1GALT1, GALE, CYP2D6, MPZL2, ATF3, POMT1, RIMKLB, CD82, GPR137C, MAPRE2, CRP, CNRIP1, QSOX1, FZD1, NPM3, GPATCH2L, BRWD3, TSPO, LYG2, DHFR, SHISA2, SLC24A2, FST, NABP1, FAT4, NHERF4, ACTR1A, PPHLN1, S100A6, SLC49A4, PSMB3, GTPBP6, GSTM2, TMEM37, THBS4, DBNDD2, CLMP, COL8A1, UBE2J2, EPB41, BCR, PDK2, PCBD1, RAB43, C1QTNF7, KLHL11, SEC22B, TUBAL3, PRTFDC1, TMTC1, SEC61B, PLEKHN1, GOLGA4, ABHD6, PGAM1, DACT2, F3, MT-CO1, NR1D2, PLCXD3, SLC20A1, TMEM132E, STYK1, ACACA, BMP4, USP49, NHS, AQP9, PLAG1, RHOB, SUMF1, TSC2, NGFR, ADGRA1, SLC16A10, IP6K2, RERG, DEXI, MAN1A1, KMT2C, MOXD1, TXN, GPR63, PPM1F, PARS2, RAB25, ACOX1, EBF4, RGS2, PTPN13, MINAR1, CACNA2D1, IMPACT, LONRF1, ANKRD28, DPEP2, ARV1, COL6A3, RBP7, MOB1B, CAPN6, TMCC3, ENPP3, COL5A2, HERC2, MFSD2A, TWSG1, TMSB15B, POFUT2, SNX8, VAT1L, GREM2, HOXA4, MYLK3, ADGRD1, STOML3, INVS, BGLAP, TM4SF18, KIF13B, TMEM150C, EBF2, HOXA5, MIGA2, HOOK1, PSMA6, AOPEP, PPP1R14B, SOST, TGFB2, COL3A1, SERINC2, BICRAL, KCNIP1, L3MBTL3, NKAIN3, SKA2, CNOT6L, KAZALD1, ADH1C, PSME3, TWF1, GLUL, TNFAIP2, ADRB2, USP53, PANX2, RMND5A, MPP4, SMYD2, TIAM1, SERPINF2, ABCA3, SLC25A24, CCDC82, TTC3, PER2, YWHAE, FMOD, AGTR1, ITPR1, CEP85, OXSM, MTHFD2, CNMD, NDP, IDUA, CRIP1, RNH1, ACKR3, WIF1, TIMP4, MYL9, RALY, FABP1, FBLN7, NRP1, TLL1, MGP, PIK3IP1, AASS, GABRB2, PTRHD1, ZNF704, PEF1, NARF, ARHGAP40, LRRC43, SEPTIN8, OLFML2B, FAM20A, STOM, PMEPA1, SPTBN1, NTNG2, CCDC18, PDE7A, WNT2, KLHL8, MAML2, IL7R, NUDT16L1, SPARC, KANK4, FAM234B, L3HYPDH, BCAT1, KBTBD11, EXOG, NCOR2, SLC4A1AP, SFXN2, ASPN, PIGC, LUM, CYP39A1, CRTAC1, TMEM98, SPOCK2, WDFY3, CDK15, ATXN7L3, PROCR, CA13, CAMK2N1, PDE5A, CAVIN1, SLC7A3, FRRS1, IL2RB, GADL1, WDR54, FNDC1, EFNA2, SDAD1, MSI2, KLF7, EYA2, LPIN2, SNRPG, MAF, RMI2, COL6A1, COL14A1, PSMB6, SCNN1A, SLC1A6, GABRP, H3-5, PDE1A, KCNB2, SLC27A6, PPP2R5A, KIF9, ASIC4, RUNDC3A, CRAMP1, MEGF10, COPB2, POLE2, C19orf44, LYZ, GMDS, AKT3, COL12A1, PDGFRL, SLC25A19, SLC25A33, SLC25A42, SNX3, FAM53A, IL11RA, WLS, GGT7, GADD45A, ERMN, PPIA, KCNK5, OLFM2, WNT4, AP1AR, YARS1, ADGRL3, LNPEP, DHODH, PNPLA2, LSM11, YPEL5, TSC22D3, DBT, GLT8D2, THOP1, ANKRD66, ELOVL3, NCOA1, NRXN1, CASP8AP2, ENC1, ALDH1A1, PCP4, IFT43, LGI2, PACSIN1, AZIN2, ABCC5, GSTZ1, FGF12, MICAL2, KCNE4, SNX9, ENPP6, ACER3, RNF128, FLRT2, DYNLT1, PFKFB3, CISH, PDE1C, IL20RA, GNAL, PTPN4, BAIAP2L2, ESRRG, DAAM2, TTLL7, CHLSN, GNAO1, DAW1, SEC13, TEN1, TAF4B, DBN1, FHL1, NACC2, CRACR2B, PLCXD2, ENTPD6, MOCS3, FUBP1, OSBP2, WIPI1, PRELP, MET, SEC22A, TMEM45A, ADAMTS1, OSCP1, TTR, SLC51A, NSMAF, EML4, SBF1, GNLY, CERCAM, TVP23B, FSTL4, SCG2, VAPA, AKAP9, TXNDC17, WASHC3, GFRA3, EEF2K, RETREG1, PPIB, ABHD18, PCYT1A, ZBTB40, PLEKHH2, FAM180A, HTRA3, SERPIND1, TRPC3, CH25H, DNAJB9, WWC1, SH3RF3, ANXA2, UCK2, PROK2, PSAT1, SLC25A15, VIPR1, DDR2, GZMA, CRTAP, VIPR2, SFT2D2, MCAT, VAMP1, SCTR, PIK3C2G, GAP43, SREBF1, ACOT8, PNPLA8, ABCB7, LTN1, EHHADH, EXTL3, ZFAND5, EPB41L5, HTR1A, SHPRH, GFRA2, FAR2, METTL27, DAPK2, HOXA6, CYBRD1, ATOSA, PLXDC1, KCNK2, PSME4, ZFYVE19, JCHAIN, GFPT2, LPIN1, HACL1, TUBA1A, AREL1, PEAK1, CRBN, QPCT, EGLN3, TBC1D4, SNX16, HBA1, HECTD2, LYVE1, MOCS1, BBOX1, PTK2, MSRA, TBC1D2B, ST3GAL4, TNFRSF6B, HARBI1, CENPP, KCTD21, JUND, SLC22A4, DENR, PRDX6, FAM184A, ADAMTS8, TNFAIP6, TUBB, PSMD10, RNF19A, EIF2B3, KDELR2, PLOD2, PLS3, PTPRN2, BDH2, NFKBIA, RUNX2, SLC5A10, PRDX1, TMEM61, PPM1A, SRPX, SLC25A4, IL13RA2, VIP, COL1A1, PLEKHD1, LMLN, RPS6KA6, GAB1, FAM180B, TMED3, TWNK, ABCA1, MAMDC2, SDSL, DDO, PDE7B, NOG, RCAN3, CHCHD10, IGF1R, UFM1, COQ8B, NCALD, SORD, SEC24D, KLHDC2, ACBD5, NFAT5, PIK3R1, CALML4, KDELR3, GMPPA, FHIP1A, CHAC1, TMEM161A, DNASE1L1, HECTD4, TUBB6, ATAD3A, VCAN, IRF2BPL, FBXO8, OST4, LRRC59, GATAD1, ADA, NDRG1, CREBL2, PHKA2, GDF6, HTR6, PKD1, VAV3, GREB1L, TBX21, LECT2, DPYD, RFLNA, APOD, OLFM1, TOM1L1, HIBADH, COL1A2, SH3BP5, SLC7A1, GABBR2, PRKN, PIGL, TBC1D8, GCNT4, SRD5A3, NIBAN1, CSTA, GSN, GREM1, ALDH18A1, ASB1, WASL, LIX1L, NADK, BATF, CLPX, NR2F1, RAPH1, NXNL1, PDCD4, NKTR, NT5DC4, SLC4A4, SMIM3, NFYA, LMO3, TAF6, GNAT3, P4HA3, FAAP100, NT5E, METTL9, ZDHHC20, GNG5, TENM4, LINS1, ST3GAL2, WNT5B, MACF1, PLTP, GTF3C6, TXNDC9, NTM, GPAT4, COQ10B, DZIP1L, CNKSR1, IL1R1, HS6ST1, AGL, NEBL, CLDN1, SLC7A10, DHRS7, TMIGD1, MAB21L3, BLOC1S2, MDK, CITED4, ESD, ONECUT3, TRIB2, BET1L, TXNDC11, BMF, SVBP, FOXN4, PSMA2, TGM3, MYO1C, TRIM63, PODN, ATOH8, UNC119, CBX7, MTMR14, SGPL1, ZRANB2, PARM1, THAP5, TMOD3, TMEM167A, TACR1, RET, ACP1, SLC35D1, PFKFB4, HPGD, FSTL1, OGT, TAGAP, CYP4V2, PDGFD, STXBP5, SH3KBP1, KCTD1, ARHGAP18, PLSCR1, DCAF17, ITGA11, EVA1B, FBXO25, CRY2, COMMD10, FLVCR1, ATL1, PRELID3A, SLIT3, FAM107B, EEPD1, SOCS3, CKAP4, SLC35E3, COL5A1, PID1, PIKFYVE, TUBB2B, SYBU, MN1

Column: Table_8.xlsx-Sheet1-Unnamed_3
Genes (333): DPYS, BASP1, PLCD3, NR2C2, EDIL3, SERHL2, AMOTL2, SIM1, SIRPA, ASS1, PAQR7, SMAD6, DYNC1I1, KIAA2013, HSPH1, LNPK, KLF2, PHOSPHO1, CNTN1, MMP2, COPA, ADORA2B, AAMDC, TUBA3E, ATG4B, BMP6, ODC1, HTR2B, MYBL2, MPC2, PWWP2A, NRARP, RBM38, ARHGDIA, TTC28, UROD, RD3L, BCL2, MT-ND3, SLC44A3, CTNNA1, TUBA1C, DMXL1, SEPTIN11, AKR1A1, FUS, CCN4, SLC25A29, CAP1, HSD17B10, IMPA2, STS, CORO2B, PLOD1, RAMP1, MT-ND5, ANGPT1, PKIG, CHRDL1, CENPK, ADAM12, ACAT1, ADSL, TPM4, ANGPT4, APOLD1, TAFA5, GPR141, EMILIN2, SCD, YKT6, PLPP1, RAB22A, GNAZ, PTX3, CD36, RNF216, BCL2L1, AGMO, MYO18A, CTHRC1, HSP90AA1, POLR3B, MT-CYB, NGF, MT-ND4L, ANKRD22, MAP1LC3A, ACTR2, DLL4, TMEM63B, DAAM1, RPA4, CD276, HUNK, VEPH1, ENDOD1, CACNG1, ALPL, F5, SLC1A2, MPG, GLDC, GLO1, ITGA8, SERTM1, LRRC17, HSPA4, APLN, MAMLD1, NCAPH2, FBLN1, CYP11A1, PDE8A, PGD, RHOC, CIDEC, NDUFAF1, IRX6, TMEM39A, FBLN2, DUSP4, ULK2, DGKQ, SV2A, SEC31A, CCKBR, ROCK2, CD24, ANOS1, MGAT2, GALNT18, CHRD, ACKR4, MMP13, GPR12, DUSP14, CBX5, MCCC1, ZFAND2A, LAMB1, EPX, LPAR1, FASTKD4, NEMP2, SLC25A47, TRAF2, PIP5K1C, ARHGEF17, SEC61A1, SLC6A9, CAPG, CMYA5, CCN2, SLC52A3, CYYR1, MMD, PDE4B, ADAMTS10, ERMARD, HYAL2, HOXA7, TRIP11, TMEM127, DYRK3, SCP2, FSCN1, TACC1, DOP1B, BMAL1, KLF12, PARP16, GOSR2, MCRIP2, ADAM22, VEGFD, TP53I11, MAP3K8, KLF5, TXNDC16, ABCD2, NR0B1, CHPF, PDIA3, SH3PXD2A, HDC, GPR37L1, TSPAN8, MID2, LMF2, ARL11, UPP1, GLIPR2, CORO1C, COL26A1, EPHB1, PEX11A, DLD, RFESD, SAMD12, EFNB1, NPY, CCPG1, NR4A2, LPL, KPNB1, PBK, GLTP, HM13, SH3RF1, STRN, ILK, CNTN4, DGKE, PPARA, AOX1, PGM3, MMP15, SMAGP, GABARAPL1, MTSS2, YAF2, IGSF5, CEP78, PHLDA2, SIAH2, GALNT1, IYD, GDPD5, SHISA5, SPNS3, PCOLCE2, SFN, LHCGR, AS3MT, NIBAN2, LTBP1, ENTPD7, APOC3, IMPG2, RAB7A, PCMTD2, CAPZA1, TRIL, CIDEA, APTX, MT-CO2, MICU3, HMOX1, PLPP5, ETNPPL, CENPU, DUS2, RP2, C1orf198, RBM8A, RASL11B, LOXL2, EIF4G1, STT3A, CPNE2, AAK1, SLC31A1, NHERF1, CPE, FANCI, IVD, PRKCD, STAT3, IKZF2, ISOC1, ADRA2C, EFHD2, DCTD, PTH1R, AEBP1, LSM4, NELL2, BCLAF3, RAPGEFL1, FGF18, PDLIM7, TFDP1, ARHGAP42, STON2, CHRM4, MCTP1, CACFD1, NLN, MGST3, S100A9, ADGRG2, PSPC1, DLK2, TLN1, PALD1, CREB3, COL2A1, THRSP, HBE1, IGSF3, TNMD, BMP7, HAUS1, MST1R, ERP29, OCA2, LDHB, TUBA1B, PLAC8L1, CDC7, LDB2, PTGER4, CIAO1, HERC1, SNRPA1, CCDC85A, NT5M, ITGBL1, MT-CO3, CTPS1, ACTB, BDKRB1, ADCY5, P2RY14, ACTN4, RAMP2, FIBIN, ZNF593, CRLF1, CMTM8, SULF2, NEGR1

Column: Table_8.xlsx-Sheet1-Unnamed_4
Genes (29): MATN3, DMAC2L, MYL1, MUSTN1, PFKM, TNNT3, SRL, APOBEC2, LMOD2, IGF1, GRB10, EEF1A2, MYOM2, RNF144B, KLHL41, CAVIN4, CDC42EP4, ACSL4, ACTA1, MIX23, MYBPC1, TMEM182, CASQ2, DHRS7C, MYOZ1, ACTN2, TNNI2, KLHL31, TNNC2

Column: Table_8.xlsx-Sheet1-Unnamed_5
Genes (41): NEDD9, AGO4, BOC, TNFRSF11B, ARL4A, ISM1, PRR5L, ZZEF1, CSRNP1, BIVM, SPON2, RXYLT1, EAF2, FGD4, DIP2B, KAT6A, NIN, JMJD6, ANKFY1, TGFA, APC, KRT14, NPY4R, WWOX, SLC25A10, CMTM4, NOCT, HSPA13, LIPH, ATP11A, MGAT5, BCOR, TIPARP, GPR157, SLC38A12, RNF146, HIC2, SLC35A2, PPCDC, CBFA2T3, TMEM18

Column: Table_8.xlsx-Sheet1-Unnamed_6
Genes (72): CLTA, UBE2R2, BTF3, UTP15, MALT1, FBXO4, GDF10, ANKRA2, WDR36, DCTN3, ZBTB5, HOXA1, VLDLR, NDUFAF2, RIMOC1, SMC5, QNG1, SLC30A5, TRAPPC13, IPO11, NPR2, BRIX1, HAUS8, CETN3, PPP1R14C, XRCC4, ZCCHC7, RGP1, NECAP1, ISCU, CNTN3, HSDL2, PDE4D, RMI1, FOCAD, POLR1E, TARS1, INIP, SRFBP1, SPTLC1, B4GALT1, PDZD11, ARSK, SLC38A9, PTCD2, XPA, EMC2, RAD1, ZCCHC9, ZNG1A, SOX6, RICTOR, ERCC8, PLAA, NANS, CWC27, AMACR, ELP1, NOL6, HIVEP2, ALDH7A1, GADD45G, VCP, LYRM7, ARB2A, SLF1, C9orf85, AP3B1, NT5DC3, BAG3, ARSB, CERT1

Column: Table_8.xlsx-Sheet1-Unnamed_7
Genes (1902): KDR, APEH, ENO2, RAC2, B3GALT1, RNF144A, GTPBP2, ZBTB8B, RHAG, TPST1, DCUN1D2, KIF5C, ITGB2, FANCL, RGS18, HK2, PHACTR3, C3, GPRIN2, KCNQ4, ZNF687, ZNF467, PTPRB, TFEC, CARS2, SLC12A7, BCL2L15, RPL14, DDB2, MGARP, DOCK8, RASD2, STARD3NL, CDH2, FAS, MOSPD2, RAB3IL1, ACER2, GTF2H5, UPF1, SPHK1, DNMT1, SLC26A2, LDB1, BIK, EML1, IPMK, C1QA, PAN2, NXPE3, MAPK1, SLC2A9, ADAMTS9, FAM76A, TET2, TM6SF1, MVB12A, RNF169, CRIP2, PCBP4, SLC49A3, TRIM8, TMEFF2, SLC25A21, CBL, RIOX1, SLC29A1, CDK18, ATP6V1A, LRRN4, ELOVL7, KIAA0319L, DIPK2B, MYO1B, PIGQ, SLC14A1, SERTAD2, LRP2, ZC3HAV1, TBC1D13, SEPTIN12, RPS13, RPL23A, MCOLN1, SAP30L, CDKL5, CARNS1, HNMT, ITGA6, CEP63, EEF1B2, GNGT2, SEC16A, SLC4A1, ST6GAL1, FERRY3, TAF1C, ANAPC1, KHDRBS3, GBGT1, TSPAN13, UBE2S, INTS9, AK1, AFF2, CNOT9, KDM2A, PIP4P2, ANKRD2, MYCBP2, SREBF2, ALOX5, ABCD3, B4GALNT3, CSF2RA, SUN2, HOXB7, CADM1, SPATA20, KCNJ2, NUFIP2, CETN1, PLS1, PUS10, TDP2, TMEM106C, RANBP10, DDX51, KLHL10, RPS6KB2, PLA2G4A, TIMD4, BEST1, MYH9, NAA60, KLHL27, PFKFB2, SHF, MRPL17, BAG5, MSANTD2, MRNIP, SLC16A1, EP300, RERGL, SMIM18, CEP57, CYBB, UTRN, ZUP1, ELF1, CCDC125, OSBPL3, PHC1, EPHA4, BNIP3, NDUFAF4, MFSD1, TRAF1, ATP5PF, ITPRID2, CAPN3, ZC3H3, BAP1, IL18R1, VASH1, ATP1B4, TBC1D22B, PTPN22, JAG1, CYSLTR2, ARHGAP25, ADGRG1, TGFBR2, DYNLT3, COX6C, RPAP1, ETV3, PLCB2, CORO2A, ZCCHC14, ARHGAP6, IRAG2, SHKBP1, MIB1, PLK2, HELB, THUMPD2, EIF2AK2, AK4, NMNAT3, C3orf38, RPLP2, C1QC, SLC35D4, HSPG2, ACKR5, RASL12, RNF113A, GGA3, REPS2, SLC29A3, DFFB, SEMA6C, MPRIP, BLTP2, ZNF511, GMIP, NEK8, TSNARE1, GATD1, TIE1, MEST, ECH1, NOS3, PLAU, BBS9, MGAT4A, EYA3, EIF2B4, NOL9, IFI30, UST, HERC3, GPR183, GLB1, TPT1, RSAD2, TAMALIN, STX10, PLEKHA6, ME3, DEF6, TCIRG1, SLC4A11, WDFY2, CTCFL, SMPX, CCNL2, ORAI2, OSTF1, PANX1, THSD4, TBX3, NFKBIZ, PITX2, ABHD12, ACKR2, IL10RA, RAB29, NSDHL, TMEM39B, AHDC1, WASHC2C, ADAM33, RPLP1, RNFT2, NME2, ADGRF5, SYNM, LCP1, CACUL1, MYL3, IL22RA2, VDAC3, LRRC73, KCNJ8, ZBTB20, SENP1, OR51E2, TBX2, PIGBOS1, ARRDC1, GABRD, S100A16, STX1A, LRP3, TMEM86A, DNM2, ACOT7, DYNLRB2, DCXR, RGS4, THAP9, GBE1, CAPN10, TMEM245, NCSTN, SPRY4, FDFT1, TLR4, COX7C, LRCH1, IQCH, EEF1D, SEMA6A, EVA1C, SHQ1, SBNO2, IRF1, CORO1B, ZNF367, MRRF, NAGPA, NCKAP1L, RNASE6, ARL6IP4, TJP1, GPD1L, PATL2, TSTD3P, MYO9B, RELA, B2M, RPP14, KLHL18, PIP4K2A, TLNRD1, ELK3, RAD51C, CEP76, KCTD3, CHMP4C, MMP28, CCND3, C1QL1, FAM13A, PYROXD1, AKAP7, GNPDA1, IL6R, NUDT1, EMC6, MLXIPL, CDKL2, ATP5PD, CRYGN, PSTPIP1, PGF, TMLHE, IL1RAP, CRPPA, PRXL2C, PKN1, SLC25A3, RIPOR1, TMEM171, TRMT2A, RHOG, RWDD3, ZNF142, NOAZFP, ARHGDIB, GNG10, SLA, IL17RD, PHLDB2, ANKS1A, HBE1, HPSE2, ANKIB1, KCNC4, TLCD5, HACD4, ABCC1, CXCR1, IRF2, OMA1, RPL5, XRCC6, TAL1, PLPPR5, STIM1, SLC15A4, GCNT7, ASB9, ID3, SLC16A9, IGFBP7, TMOD4, PAFAH2, TIMM10, TEKT1, SMTN, RAB32, YIPF4, NCF2, TMEM26, SNX5, SUPT4H1, NHERF2, ASPM, CALHM2, TULP1, BAHD1, SQLE, UQCC5, FGR, PPIL3, TYRO3, NT5C2, DAPP1, ASAP2, TMOD1, TIMELESS, MLLT6, SLCO2B1, WWP2, FBXL12, ING3, PNPLA4, MFSD2B, TAPBPL, TOM1, SARAF, CDC27, UBN1, SPRED1, CD86, RPS4X, AHCYL2, FABP7, GFRA4, CPT1A, MCF2L2, RAP2A, KCNAB2, PUDP, PIK3AP1, NMNAT1, RGS5, NFKB2, RILPL1, SNX11, SLC45A4, SLC36A1, METTL5, MOB3A, NOTCH1, KLHL6, PLEKHA2, SLX4, OIT3, GALK1, CHGB, MVP, KANSL1, NPNT, DPF3, FKBP15, TIFA, LHX6, RAB7B, BCO1, PTGR3, RALYL, BFAR, VOPP1, KCNK1, PCGF1, RIPK1, RPL17, CDKN2A, BAAT, TRMU, CDK5RAP1, ATP13A1, RPL32, C1orf216, FES, CHD2, LRRC1, FBXW8, ARHGAP27, CYP3A4, GXYLT1, SDHAF4, TMEM222, CASP2, HSD17B4, IRF5, RPL24, DGKG, MPP2, RRAD, ATAD5, STAT1, FOXG1, ADORA2A, AMY2A, PRR5, PLEKHM1, SNTA1, ZNFX1, ENG, RPA1, EN1, CD180, TMEM94, PRCP, HTR2A, ENPP4, NRROS, PABPC1L, RNF44, PLEKHA7, ZNF462, ZNF710, TMEM161B, DDX11, PACSIN2, MYO1F, LGALS3, RGCC, TBC1D24, ADAMTSL1, TPH1, TENT2, NDUFB1, ANKRD29, ARHGAP45, SLC30A10, MGAT4C, BCAS2, SLC7A5, CDCP1, NFE2L1, NCF1, CPPED1, PPIC, HNRNPLL, ACSBG2, GPR137B, GRK6, MIS18BP1, ETS2, GPR62, CPSF7, STEAP4, TCEA3, APBB1IP, HCK, FERMT1, MARVELD2, HMBOX1, SOX13, F13A1, VNN1, PLPPR3, STARD5, AGBL5, CLCN5, CLSTN2, P2RY6, FAM171A1, REEP1, EIF5, LIFR, MYOT, SP2, B3GNT5, SRRM1, VSIG4, SMIM8, VWA8, FILIP1, MKNK2, RPS15, ACP5, ATP8B3, PIANP, GRAMD2B, SMOX, GMFB, HLX, SCAMP4, PTPN6, P4HB, TMEM229B, PARP12, RPL21, RTN1, CTSA, TUBB1, CDK5R1, KGD4, ELK4, RABEP1, TRIQK, NBEAL2, LIPA, WASF3, ABCA5, HOXB5, PARP6, PMM1, RIN3, LTF, PPP1R3B, RPL35, IGFBP4, S1PR1, PXK, SLC10A4, MEOX2, QSER1, KYAT3, TMEM268, KCNJ5, CCL17, CDC25B, CNTRL, RASIP1, POFUT3, GHDC, NEMP1, ATP6V0D1, DMGDH, CASP8, TGIF2, PDLIM5, CLN5, FSTL3, ENPP2, AKAP6, RIOK2, SLC35B2, ARHGEF16, YTHDC2, MITD1, SYNE3, ABLIM3, HECW2, NFKBIE, KIF21B, KLRD1, ADAMTS5, BMP5, MLLT11, CAPN15, HIPK2, LPCAT3, DRAXIN, C4A, ARSI, TMT1A, SERPINB10, PARVA, ZNF282, NDUFA2, EIF4EBP3, CD40, CEBPZOS, RFX2, FANCG, LIN7A, IGSF1, TMEM140, CHKA, HELZ, PALMD, KCNV1, ANKRD44, ZDHHC4, CCL4, TYK2, GDF11, HELZ2, MYCT1, CTSB, DTD2, HOXD3, ARHGEF9, ZNF692, GMEB1, RFC5, TTI2, ADCY9, FIG4, LNX2, HMGN3, PPP6R2, NCF4, CASP10, LYPD1, ALKBH2, CLIC2, CTTNBP2NL, CDK12, ATOSB, RPS17, POU2F1, PLCL1, SLC9A5, AQP11, BRD10, SMPD2, IGF2BP2, P2RY1, PLPP7, HSPA8, ACSS3, UNC13D, NSUN3, SYNPO2, BMPER, ZDHHC12, LRRC8A, E2F4, LRRC41, BBS2, GXYLT2, RPS24, POGZ, ANKRD52, MASTL, MED16, TCIM, TRMT13, HOXB8, BID, PMP2, LRRC3B, FAM237A, SMARCC2, RAB37, PODXL, PLCXD1, ARHGAP30, PPDPF, APPL1, IKZF1, PPP1R17, LACTB, RNASEL, ATF6, TCF21, REL, ZNF740, KRT15, AGTR2, HOXD9, SHTN1, RECQL5, NUDT13, RUNX1T1, AP3S1, RPS16, INPP5A, AUH, SRI, MATK, INPP5F, PTGDR, TNFRSF21, CYB561A3, TSPAN4, RPS6KA3, APLNR, ARHGEF28, SSPN, NAALAD2, FRMD6, SEPTIN4, KMT5C, VRK2, ATP10D, TSPO2, ZMYND10, TINAGL1, PDGFC, CSNK1E, OTOS, NUP205, IER5L, CNOT10, PSIP1, SEC14L5, STN1, ATP2A3, SAT1, SLC11A1, NECAP2, MC5R, RSRC2, NIT1, PLXNA2, TMEM62, PYGO2, SLC26A11, NDUFS6, TMEM255B, ATP13A2, TALDO1, SORCS2, ATP6V0C, MANSC1, TESK2, CAPN5, POLR1B, ACTG1, FUT7, AGRN, SRD5A1, SRP19, NREP, TRIB1, KHDC4, TTYH3, LAMA5, TRMT61B, C3AR1, SPNS2, ZNF414, RHBDF2, DPYSL2, CAP2, UBA5, SYTL3, ITPRIP, RPS21, NHSL2, KLHL3, ELOVL5, ATP8A1, FADD, PTGER2, ARAP3, IFNAR1, MTM1, ARHGEF10, INTS15, PTPRR, CALHM6, ANAPC5, ATF2, SPRY3, DAGLA, DGAT2, GPR50, LRRCC1, CPN2, CPLX2, SLC29A4, IL1B, ETV5, SKP2, RBM43, FAM124B, SERGEF, MED12, APBA3, IL16, FMNL3, PIK3R5, GRAMD1B, RCBTB1, MYOZ2, CYP21A2, CASTOR1, ZDHHC13, SYK, PCIF1, TIAM2, S1PR2, CLK2, OTULINL, TSEN54, TNFRSF10B, HACD1, RGS10, PGRMC1, LMX1B, RPL22, SDC4, SSRP1, BST1, SRSF2, RASGEF1B, ABI3, HOXD4, TLR7, LRRFIP1, HAND2, PUSL1, ARHGEF26, RCSD1, NF1, CDKN1A, ACOT13, TOR1AIP2, EDN1, ROMO1, NCOA3, FSD1, RPL38, MECP2, TRADD, ACSL5, TTC17, GCNT1, TGFB1, RPL37A, NETO2, YDJC, WFIKKN2, F8, SMAP2, ATAD2, ASPHD2, PLCG2, SPDL1, CA4, C1orf35, RPL7, ASH2L, PRKAA1, NUP210, EME2, ACTC1, FRYL, SGCB, MYL2, DRP2, RAD21, PACS2, MAN2A2, RPS2, OSBPL11, RNF152, DOCK11, KCNK17, SELENOF, GPR34, ADAMTS7, MMP11, FADS2, RASSF5, TNIK, PRKG2, RIF1, EIF3M, RPL30, USP37, MIEF2, VANGL1, WFDC1, VGLL3, RAB30, C1orf159, SH2D3C, POLR2L, SLC25A37, HGF, NR2F2, FRMD4B, SPON1, PYGB, GALNT6, XRCC3, KCTD12, CNR1, TBXA2R, FAM149A, ARID2, FEM1C, CFTR, TIPE1, TIPE3, SH3GL3, FHIT, CREM, ABR, PDE1B, SULT1B1, SWAP70, TLE3, CTSC, MDN1, SMG7, DCSTAMP, DDIT4, NUMA1, SHROOM4, LETM2, PDGFB, PHACTR2, DHX35, TNS2, RFC1, MTF2, RPS6, SNX24, STX17, WDR6, MFSD12, ITGB1BP1, UNC93B1, FOXN2, HIC1, ENTPD8, TM7SF3, TACC3, HSCB, ARHGEF39, DACH1, CCSAP, INPP5D, PTN, RPS12, GAN, DRAM1, IP6K1, DCLK2, PM20D2, CRABP2, LITAF, RPL37, TAB1, HAGHL, ANAPC16, GPSM1, BLTP3A, IGFALS, IL13RA1, TBC1D1, CAMK1G, CCNI2, SDC2, SPECC1L, IL1RAPL2, RANBP3L, MRE11, KATNA1, MAP1A, ACAA2, ANGPTL1, TEK, SGSH, UROS, IGFBP3, RPS8, WSCD1, GCG, MCTP2, ADAMTS3, BANK1, NDUFA5, NCKIPSD, INTS7, PIK3C3, BACH1, KLF9, FGL1, PIAS1, QTGAL, DDX42, STEAP3, ARSA, PRDM10, SORBS1, LMO2, EPS8, WDR91, SLCO2A1, MAP3K14, HDLBP, REEP4, ELMOD3, NUP188, HOXA2, MBD4, NINJ1, SYT9, LIN9, TNC, TOR4A, JAKMIP1, MX1, GPRIN3, SEC14L1, TBC1D31, P2RX5, ANAPC2, ATP6V1B2, ZCCHC4, DCAF15, SLC46A3, EPAS1, FNTA, TMOD2, NAAA, NPTX2, ACOD1, SESN2, BRD3, XKR4, ALG3, G0S2, WDR90, RPS7, RHOT2, HPD, AP3B2, SMC6, MFAP5, B3GNT7, CBY1, SPIDR, GEM, PAICS, DLL1, ZBTB17, LY96, PLAGL2, ABCG1, SMARCD1, TBC1D30, RAB3C, C1QB, NEURL1, POLQ, TAF15, BTG2, CCNL1, ASCC2, KIAA0753, POF1B, FGFR3, GLCCI1, NPC2, KCNQ5, SLC35B4, MYLK, PDE3B, FER, CSRNP2, LAMA4, RPS14, PRNP, MAFK, DPP4, MERTK, PRLR, TMEM203, NFASC, BAIAP2L1, RORA, RRAS2, FLI1, LAMP1, ABCB1, PMAIP1, CDC42EP3, ZDHHC18, ATRIP, CPD, RPLP0, MGAT5B, HACL2, GNB5, ORAI1, CREG2, STK17A, TRANK1, BIN3, GATA2, CDC42SE2, PHF2, ACAP1, MAGI1, DROSHA, TMEM71, PRPF4, CA6, PRPF39, SLC8A1, PHLDA3, EWSR1, P2RY13, TRABD, DNAJC16, SHLD1, ANK3, SLC66A1, IFITM5, GJA1, F2RL2, MCM8, MLH1, MECOM, UNK, ELL, RDH11, EDN2, RBM47, SCPEP1, CNDP1, RAB3A, SNAI1, SLC12A2, SYT17, PRDM1, ADAP2, ABHD4, ATP6V1C2, MAPK12, LETMD1, TNFRSF25, FLT4, PGC, COX15, VPS37D, FOXP2, TRIM2, DALRD3, EVI2A, F2R, ATP5MK, MYO7A, CLK3, SERPINE2, NDUFA10, FMNL1, PLAT, RSBN1L, ENTPD1, PIK3CD, PRPF8, STON1, COL28A1, CEL, LXN, CPQ, SLC18A2, RAD54L, MOCS2, DENND3, FMR1, DIXDC1, MTSS1, XDH, SIPA1, AGPAT3, LENG8, LRP6, PARVG, MORC3, DPM2, PBX4, ACSF2, TNNI1, AMPD2, GLYCTK, ITPKA, LAMTOR2, KCNA5, ABLIM2, MFAP3L, FCRL4, ATP6V0D2, DAB2IP, PRKD1, RCAN1, CD1B, VDR, MGME1, JAM3, CEP192, GK5, MAX, PHF12, GADD45B, FBP1, TMTC4, CPED1, PLEKHA5, FABP4, SPI1, AHCYL1, ABHD3, CTSH, EFCAB5, SUCNR1, LSS, ANK1, FAM76B, APCDD1L, PELI2, RUNX1, LEMD3, OSBPL7, EP400, HEXB, MRPS27, PLA2G15, TPGS2, USP48, FBXO34, MBP, GCLC, MEX3D, OIP5, CTNNAL1, ADCY7, TRIM24, MST1, TXNRD1, CERS3, HEATR6, SMCHD1, DTX3L, MRPS31, ACE, CD80, SVIL, PDIK1L, IGSF6, NSUN6, RAPGEF3, ESCO2, CABIN1, RPL26L1, SLC37A2, PLEK, S1PR4, HAL, RPL27A, TENT5C, NFIC, COA4, ARID3B, NT5DC2, LRFN5, LMAN2L, CASP7, RPS10, CASP9, TSHZ1, SLC43A3, NOL4L, HOOK3, OSBPL6, LCP2, DOK1, MCAM, DOCK4, GRK2, EHMT1, SDK1, MSI1, SLC38A7, SIRT5, RNF180, SDC3, GALM, SMC4, RAB40B, CYFIP2, DCLK3, TUB, TDRD7, PPP6C, NCAM1, GLCE, XYLT2, FYB1, MFNG, RAB11FIP2, ZBTB37, MAPK13, KCNJ15, NAV3, NOL7, PPM1L, BCL11A, HJURP, RBM14, RPS25, KIAA1755, LRRC8D, FAM110D, DDHD2, NME6, CHEK2, PIAS2, TTYH2, TRMT5, MPHOSPH8, NOD1, TTLL1, BLVRA, UBA52, P2RX7, SLC23A2, SHARPIN, AP2B1, GRIA1, MRPL1, MAP4K5, TMPRSS13, CAMK1D, MSH6, EOGT, TIA1, USP6NL, TMEM243, RDM1, CCR2, MFAP1, INSRR, THEMIS2, OASL, NAP1L4, PCTP, GPT2, CENPA, PCNX2, EYA4, LPXN, MAP3K1, RUBCN, ANO1, BCL9L, CYP51A1, HOXD10, CCR5, ARHGAP11A, RCAN2, IGF2BP1, CCNK, HLF, RBBP8, ZNF366, NADK2, TNFAIP8, KCNE3, ENHO, ARHGEF6, RGS14, ABLIM1, ITGB5, KCNA3, RAPGEF5, STING1, KIF14, SLC2A5, CHID1, CALCB, PLXNC1, MPP1, TP53BP1, THRAP3, GRK4, ABCC9, MAPK9, SCARB1, RFFL, PGAP3, TNFRSF1B, TBX6, CNOT4, BLK, GALNT14, MT3, DTL, DGKD, AHCY, RB1, OPRM1, TCP1, TSPAN14, SLC1A1, MAP1B, GAPDH, MTA1, AMPD3, POLR2B, SAMD13, IRAG1, RNASET2, CHIC1, IDH1, ANKLE1, PLD1, FMO3, DOCK2, CMPK2, CA2, EFNB2, FOXS1, GLE1, RPS20, ZNF76, MTHFSD, GP5, SIN3A, NTN4, CMKLR1, WASF2, SAMTOR, MAP3K21, SLC27A1, SLC18A1, TEX9, SUOX, CDT1, REG4, ETV4, STK4, TMEM51, MSH4, CZIB, DGLUCY, PIK3R6, ATP5MJ, TANGO2, CCM2L, UQCRH, ERMP1, BAZ2B, ABCC8, WSCD2, STARD3, RASSF1, OTULIN, IQGAP2, CSF1R, RNASE4, MEP1A, GRIN3A, HDDC2, GPR65, RPL9, KDM5A, CMC2, XKR8, REEP2, NFIL3, DONSON, TSEN15, NAGA, PHTF1, DOCK3, STAMBP, TCF24, CYTH4, MTFR1, CARD11, HDAC1, LZTR1, IDH3A, LGR5, ARHGEF10L, CLCN7, MAVS, PMCH, NEIL1, GNAI1, CSTF1, C9orf72, IFIH1, RAD9A, TERF2, COBLL1, UHRF1, ASXL1, FBXO30, RPL34, NPR3, ZNF592, TSPAN2, EPB42, CHAF1A, PDXK, TMEM123, OTUD4, MARCO, EFHC1, HAPLN2, FMC1, TASOR2, FGL2, HMGN4, CARD9, PLIN2, WDCP, CEP43, TNFRSF11A, SSH2, LLGL1, CUTC, TMEM131, CD48, CNIH3, SASH3, CAB39L, FCHSD2, SESN1, IER5, CD93, FAM3C, FZR1, LFNG, SLC2A12, PPFIBP2, MRI1, ADRA1B, GNG13, GPR174, ALDH1A3, DENND2D, MAFG, RPL29, LMBR1L, RSPO2, PTP4A1, AMMECR1, FAM20C, RSPRY1, SAMHD1, RPL27, MIS18A, CAMK4, LSMEM1, PIAS3, FBXO2, CEBPD, RND2, CYRIA, ITPK1, SNTG1, HIP1R, RNF213, CALCRL, SNX10, FLII, STAB1, ELMO3, CREBBP, CCNT1, SETD4, RFTN2, SMCR8, ATP6V0A1, HAUS6, ELAPOR1, ABITRAM, SLC2A6, ABCG2, RBMS2, GPSM2, INSIG2, SKIL, ADGRL4, DNASE2B, AQP3, HES4, PDZD2, ERC1, PSMG4, FKBP2, LUC7L, TMEM53, ELOC, BRIP1, RASA3, SASS6, GLRX2, ST3GAL1, F7, ADNP2, EFR3B, FECH, OSR1, HDAC7, GAS7, ZNF703, CFAP410, MSMO1, RNPEP, KLHL38, RASSF2, PURA, ELOA, JADE1, MAP3K6, PIGO, UQCR11, SUGP1, LDB3, VIL1, SLC30A1, ZNF827, BRCA2, DENND2B, TWF2, FUCA1, PRSS12, PTGS2, NECAB3, PLEKHO1, BCL2A1, USP21, MYH11, CENATAC, ACOX2, CACYBP, RIPK2, BCL6, UBE2O, NOTCH2, MYL10, AP5M1, RAB8B, COL13A1, HES6, NIPA1, PTPRC, RAB23, CSF3R, MCOLN2, RPL10A, ST8SIA4, CNOT1, TAFA3, NAP1L1, SLC9A7, GIT1, TFAP4, TASL, ZC2HC1C, RPL15, SPTSSA, KCNH2, MXD1, KCNQ1, TTC29, STK17B, TTPA, WT1, RGS3, SUSD6, H6PD, LAPTM5, CSGALNACT1, VEGFC, NPL, CLEC3B, ALOX5AP, SETD7, MKNK1, HOXB2, C3orf18, SURF2, CASKIN2, CD200, CFAP263, SLC9A9, ARHGAP8, RUBCNL, MAFB, ETS1, SLC44A5, ADRA2A, MYO9A, KYAT1, ZBTB48, RIN2, DHX40, THPO, CTSD, ZC3H7B, ME1, PYURF, G2E3, B3GNT2, ARHGAP28, ARID5A, BRPF3, ADAM8, AMN1, PNPLA6, SMYD5, PPL, LARGE2, GFM2, STK11IP, ZNF362, NEK1, UNC5B, SWI5, DUSP6, ATP5ME, UBE2T, SLC46A2, GSTO1, RHOF, RAB17, PRKCB, SNX22, BEST4, GRIK4, RHBG, AP1B1, AGTRAP, ZDHHC7, BTK, FZD9, SH2B3, SH3BP4, PANX3, SRC, AP3M2, SYNGR3, EMX2, CNP, GCH1, CAPN1, RAPGEF1, ZDHHC14, FAM117A, HGS, TRARG1, RPL8, FHL5, PIM1, ADORA1, MAP2K3, HINT3, NUP155, CMTM6, EXOC6, TNFAIP3, SLC66A2, CTSS, ATP2B1, HNRNPUL1, SLC39A10, CYTH1, IQCC, SLC37A1, RAB28, RTN4, RANBP3, EEF2KMT, CHD1L, CGAS, RHOJ, ERAP1, NRDE2, SLC41A3, CDA, RXFP1, ATP5MC1, OCLN, FRY, CHCHD2, GPATCH3, ANO8, LMO7, LIMK2, BMPR1A, HPSE, COQ2, BRD2, SLC60A1, RAB36, ALDOB, PHLDB1, MOK, ECE1, RSPO3, SCRT2, PDLIM4, NTPCR, WNT11, ARPC1B, IFIT5, WDR59, GALT, VWF, IRF8, DHX37, LAMB3, CHRNA6, AKR1D1, ANKRD17, TDRP, C14orf132, EFEMP1, MAST3, SH3BP2, CDV3, SLCO4A1, DGKA, THEM4, SVIP, RASGRP3, HSPE1, CCDC88C, YAP1
